Gene lists read by software from the paper's tables and supplementary files (Rummagene). Names were converted to human gene symbols, whatever the organism studied; row order is not kept.

Genes (32): CYP1A1, ITGA2, CYP2D6, CES1, ALB, CYP3A7, HHEX, ZIC3, ALDH1A2, HPN, SLCO2B1, SEC63, RARA, RELA, E2F7, CYP4F8, RUNX1, CYP2C18, CYP3A5, EGFR, RB1CC1, CYP2J2, CYP2B6, MRTFB, GLMN, ACAT1, AK2, CYP4F12, CYP4F2, CYP4V2, CYP2C9, TNFAIP3
Column: 41598_2020_Article_73992.nxml--GeneSymbol
Caption: hepatocytes (circled in red and green in Fig. 3J,K, respectively). The genes on the PC**1**  A list of principal components (PC)ALDH1A2SLCO2B1ITGA2HLX1ENST00000358356HHEXRUNX1HPNTNFAIP3EGFRCYP1A1CES1RARARELAZIC3ACAT1SEC63MKL2E2F7AK2RB1CC1CYP2C9CYP3A5CYP4F12CYP2C18CYP4F2CYP3A7ALBCYP4V2CYP4F8CYP2B6CYP2D6CYP2J2GLMN

Paper: PMC7567112
